Source: Rummagene, which extracts columns of genes from supplementary tables. Genes are given as human symbols even where the study used another organism, and not in the table's order.

Genes (2310): AATF ABL1 ACD ACIN1 ACTL6A ACTL6B ADNP ADNP2 AEBP2 AFDN AFF3 AHR AICDA AIRE AKAP8 ALKBH8 ALX1 ALX3 ALX4 ANKRD26 ANKRD36 APEX1 AQR AR ARC ARGFX ARHGAP35 ARID1A ARID1B ARID2 ARID3A ARID3B ARID3C ARID4A ARID4B ARID5A ARID5B ARNT ARNT2 ARX ASCC1 ASCC3 ASCL1 ASCL2 ASCL3 ASCL4 ASF1A ASF1B ASH1L ASH2L ASXL1 ASXL2 ASXL3 ATF1 ATF2 ATF3 ATF4 ATF5 ATF6 ATF6B ATF7 ATF7IP ATG14 ATM ATOH1 ATOH7 ATOH8 ATR ATRX ATXN2 ATXN7L2 AURKB BACH1 BACH2 BAG1 BAG6 BANF1 BANF2 BAP1 BARHL1 BARHL2 BARX1 BARX2 BATF BATF2 BATF3 BAZ1A BAZ1B BAZ2A BAZ2B BBX BCL11A BCL11B BCL3 BCL6 BCL6B BCLAF1 BCOR BDP1 BEX1 BHLHA15 BHLHE22 BHLHE23 BHLHE40 BHLHE41 BICD1 BIN1 BLM BLOC1S1 BLZF1 BMAL1 BMAL2 BMI1 BMP2 BMP4 BMP5 BMP7 BNC1 BNC2 BPTF BRCA1 BRCC3 BRD1 BRD2 BRD3 BRD4 BRD7 BRD8 BRDT BRF1 BRIP1 BRPF1 BRPF3 BRWD1 BRWD3 BTAF1 BUB1 C1D CALCOCO1 CAMTA1 CAMTA2 CARM1 CASZ1 CAVIN1 CBFA2T3 CBFB CBLL2 CBX1 CBX2 CBX3 CBX4 CBX5 CBX6 CBX7 CBX8 CCDC122 CCDC125 CCDC146 CCDC160 CCDC18 CCDC39 CCDC40 CCDC57 CCDC6 CCDC88C CCNT1 CCNT2 CDC5L CDC6 CDK17 CDK3 CDK5 CDK7 CDK8 CDK9 CDKN1A CDKN2A CDX1 CDX2 CDX4 CDYL CDYL2 CEBPA CEBPB CEBPD CEBPE CEBPG CEBPZ CECR2 CENPA CENPE CENPF CENPT CEP63 CEP72 CEP89 CEP95 CERS3 CETN1 CETN2 CFAP184 CFAP58 CHAF1A CHAF1B CHD1 CHD1L CHD2 CHD3 CHD4 CHD5 CHD6 CHD7 CHD8 CHD9 CHMP1B CHMP2A CHMP2B CHMP4B CHMP4C CHMP5 CHMP6 CHRAC1 CHUK CIC CIITA CISH CITED1 CITED2 CITED4 CIZ1 CLOCK CNBP CNOT3 CNOT7 COPS2 COPS9 COQ5 CREB1 CREB3 CREB3L1 CREB3L2 CREB3L3 CREB3L4 CREB5 CREBBP CREBL2 CREBZF CREG1 CREM CRX CTBP1 CTBP2 CTCF CTCFL CTNNB1 CUX1 CUX2 CXXC1 DACH1 DACH2 DAPK3 DAXX DBP DBX1 DBX2 DCLRE1C DCP1A DDB1 DDB2 DDIT3 DDX1 DDX10 DDX11 DDX17 DDX18 DDX19A DDX19B DDX20 DDX21 DDX23 DDX24 DDX25 DDX27 DDX28 DDX31 DDX39A DDX3X DDX3Y DDX4 DDX41 DDX42 DDX46 DDX47 DDX49 DDX5 DDX50 DDX51 DDX52 DDX54 DDX55 DDX56 DDX59 DDX6 DDX60 DEAF1 DEUP1 DFFB DHX15 DHX16 DHX29 DHX30 DHX32 DHX33 DHX34 DHX35 DHX36 DHX37 DHX38 DHX40 DHX57 DHX58 DHX8 DHX9 DICER1 DIDO1 DLX1 DLX2 DLX3 DLX4 DLX5 DLX6 DMAP1 DMBX1 DMRT1 DMRT2 DMRT3 DMRTA1 DMRTA2 DMRTB1 DMRTC2 DMTF1 DNA2 DNAJC1 DNAJC18 DNAJC2 DNMT1 DNMT3A DNMT3B DNMT3L DOT1L DPF1 DPF2 DPF3 DPRX DQX1 DR1 DRAP1 DRGX DTX1 DTX3L DUSP1 DUT DUXA DVL1 DZIP3 E2F1 E2F2 E2F3 E2F4 E2F5 E2F6 E2F7 E4F1 EAF2 EBF1 EBF3 EBF4 EDC3 EED EEF1AKMT1 EGF EGR1 EGR2 EGR3 EGR4 EHF EHMT1 EHMT2 EID1 EID2 EIF4A3 ELF1 ELF2 ELF3 ELF4 ELF5 ELK1 ELK3 ELK4 ELOA ELOB ELOC ELP2 ELP3 EMX1 EMX2 EN1 EN2 EOMES EP300 EP400 EPAS1 EPC1 EPC2 EPS15 ERCC1 ERCC2 ERCC3 ERCC4 ERCC6 ERCC6L ERF ERG ESR1 ESR2 ESRRA ESRRB ESRRG ESX1 ETS1 ETS2 ETV1 ETV2 ETV3 ETV3L ETV4 ETV5 ETV6 ETV7 EVX1 EVX2 EWSR1 EXOSC10 EYA1 EYA2 EYA3 EZH1 EZH2 FAM117A FAM170A FAM81A FANCD2 FANCG FANCL FANCM FBF1 FBH1 FEV FEZF2 FHL2 FHL5 FIGLA FIZ1 FLI1 FOS FOSB FOSL1 FOSL2 FOXA1 FOXA2 FOXA3 FOXB1 FOXC1 FOXC2 FOXD1 FOXD2 FOXD3 FOXD4 FOXD4L1 FOXD4L3 FOXD4L6 FOXE1 FOXE3 FOXF1 FOXF2 FOXG1 FOXH1 FOXI1 FOXJ1 FOXJ2 FOXJ3 FOXK1 FOXK2 FOXL1 FOXL2 FOXM1 FOXN1 FOXN2 FOXN3 FOXN4 FOXO1 FOXO3 FOXO4 FOXO6 FOXP1 FOXP2 FOXP3 FOXP4 FOXQ1 FOXR1 FOXR2 FOXS1 FUS G3BP1 GABPA GABPB1 GADD45A GATA1 GATA2 GATA3 GATA4 GATA5 GATA6 GATAD1 GATAD2A GATAD2B GBX1 GBX2 GCC2 GCM1 GCM2 GFI1 GFI1B GLI1 GLI2 GLI3 GLIS1 GLIS2 GLIS3 GMCL1 GMEB1 GMEB2 GMNN GOLM2 GON4L GRHL1 GRHL2 GRHL3 GRIPAP1 GSC GSC2 GSK3B GSX1 GSX2 GTF2A1L GTF2B GTF2H1 GTF2H2 GTF2H4 GTF2I GTF2IRD1 GTF2IRD2 GTF3A GTF3C1 GTF3C4 GZF1 H1-0 H1-1 H1-2 H1-3 H1-4 H1-5 H1-6 H1-8 H2AB1 H2AC1 H2AC11 H2AC12 H2AC13 H2AC15 H2AC20 H2AC25 H2AC4 H2AC6 H2AC7 H2AC8 H2AJ H2AX H2AZ1 H2AZ2 H3-3A HAND1 HAND2 HASPIN HAT1 HBP1 HCFC1 HDAC1 HDAC10 HDAC11 HDAC2 HDAC3 HDAC4 HDAC5 HDAC6 HDAC7 HDAC8 HDAC9 HDX HELB HELLS HELQ HELT HELZ HEMK2 HERC1 HES1 HES2 HES3 HES4 HES5 HES6 HES7 HESX1 HEY1 HEY2 HEYL HFM1 HHEX HIC1 HIC2 HIF1A HIF1AN HIF3A HINFP HIVEP1 HIVEP2 HIVEP3 HLCS HLF HLTF HLX HMBOX1 HMG20B HMGA1 HMGA2 HMGB1 HMGB2 HMGB3 HMGN1 HMGN2 HMGN3 HMGN5 HMX1 HMX2 HMX3 HNF1A HNF1B HNF4A HNF4G HNRNPA3 HNRNPAB HNRNPC HNRNPD HNRNPDL HNRNPH2 HNRNPK HNRNPL HNRNPLL HNRNPU HOMEZ HOXA1 HOXA10 HOXA11 HOXA13 HOXA2 HOXA3 HOXA4 HOXA5 HOXA6 HOXA7 HOXA9 HOXB1 HOXB13 HOXB2 HOXB3 HOXB4 HOXB5 HOXB6 HOXB7 HOXB8 HOXB9 HOXC10 HOXC11 HOXC12 HOXC13 HOXC4 HOXC5 HOXC6 HOXC8 HOXC9 HOXD1 HOXD10 HOXD11 HOXD12 HOXD13 HOXD3 HOXD4 HOXD8 HOXD9 HP1BP3 HR HSBP1 HSF1 HSF2 HSF4 HSF5 HTATSF1 HUWE1 ID1 ID2 ID3 ID4 IFI16 IFIH1 IFT57 IFT74 IGHMBP2 IKBIP IKBKG IKZF1 IKZF2 IKZF3 IKZF4 IKZF5 ILF3 ING1 ING2 ING3 ING4 ING5 INO80 INSM1 INSM2 INTS12 INTS4 INTS6 INTS6L IQCE IRF1 IRF2 IRF2BP1 IRF3 IRF4 IRF5 IRF6 IRF7 IRF8 IRF9 IRX1 IRX2 IRX3 IRX4 IRX5 IRX6 ISL1 ISL2 ISX ITGB3BP JADE1 JADE2 JADE3 JAK2 JAKMIP2 JARID2 JAZF1 JDP2 JMJD1C JMJD4 JMJD6 JMY JUN JUNB JUND KAT2A KAT2B KAT5 KAT6A KAT6B KAT7 KAT8 KCMF1 KCNIP3 KDM1A KDM1B KDM2A KDM2B KDM3A KDM3B KDM4A KDM4B KDM4C KDM4D KDM5A KDM5B KDM5C KDM5D KDM6A KDM6B KDM7A KDM8 KLF1 KLF10 KLF11 KLF12 KLF13 KLF14 KLF15 KLF16 KLF17 KLF2 KLF3 KLF4 KLF5 KLF6 KLF7 KLF8 KLF9 KLHDC3 KLHL40 KMT2A KMT2B KMT2C KMT2E KMT5A KMT5B KMT5C KTI12 L3MBTL1 L3MBTL2 LBX1 LBX2 LCOR LCORL LEF1 LEUTX LHX1 LHX2 LHX3 LHX4 LHX5 LHX6 LHX8 LHX9 LIMK2 LIN28B LMNA LMNB1 LMNB2 LMX1A LMX1B LPP LRRC45 LRRFIP2 LSM1 LSM12 LSM14A LSM2 LSM6 LSM7 LSR LUZP2 LYL1 LZTFL1 MACROH2A1 MAEL MAF MAFA MAFB MAFF MAFG MAFK MAML1 MAML3 MAP3K8 MAPK14 MAPK3 MAPK7 MASTL MAX MAZ MBD1 MBD2 MBD3 MBD4 MCM2 MCM4 MCM6 MCM7 MDFI MDM2 MDM4 MECOM MECP2 MED1 MED12 MED13L MED14 MED15 MED16 MED17 MED21 MED23 MED24 MED31 MED6 MEF2A MEF2B MEF2C MEF2D MEIS1 MEIS2 MEIS3 MEN1 MEOX1 MEOX2 MESP2 METTL5 MGA MGMT MIDEAS MIER1 MIER2 MIER3 MITF MIXL1 MKRN1 MKX MLH3 MLLT1 MLLT10 MLLT11 MLLT3 MLLT6 MLX MLXIP MLXIPL MN1 MNAT1 MNT MNX1 MORF4L1 MORF4L2 MOV10 MOV10L1 MPHOSPH8 MRTFB MSC MSL3 MSX1 MSX2 MTA1 MTA2 MTA3 MTF1 MTF2 MTREX MXD1 MXD3 MXD4 MXI1 MYB MYBBP1A MYBL1 MYBL2 MYC MYCBP MYCL MYCN MYEF2 MYF5 MYF6 MYNN MYOCD MYOD1 MYOG MYPOP MYSM1 MYT1 MYT1L MZF1 NAA38 NAB2 NANOG NAP1L1 NAP1L2 NAP1L3 NAP1L4 NAP1L5 NAT10 NBL1 NCAPD2 NCAPD3 NCAPG NCOA1 NCOA2 NCOA3 NCOA4 NCOA5 NCOA6 NCOA7 NCOR1 NCOR2 NDEL1 NEK2 NEK6 NEK9 NEUROD1 NEUROD2 NEUROD4 NEUROD6 NEUROG1 NEUROG3 NFAT5 NFATC1 NFATC2 NFATC3 NFATC4 NFE2 NFE2L1 NFE2L2 NFE2L3 NFIA NFIB NFIC NFIL3 NFIX NFKB1 NFKB2 NFKBIA NFKBIE NFKBIL1 NFKBIZ NFRKB NFX1 NFYA NFYB NFYC NHLH1 NHLH2 NIN NINL NKRF NKX1-2 NKX2-1 NKX2-2 NKX2-3 NKX2-4 NKX2-5 NKX2-6 NKX2-8 NKX3-1 NKX3-2 NKX6-1 NKX6-2 NOBOX NOTCH1 NOTCH2 NOTCH3 NOTO NOVA2 NPAS1 NPAS2 NPAS3 NPAS4 NPM1 NPM2 NR0B1 NR1D1 NR1D2 NR1H2 NR1H3 NR1H4 NR1I2 NR1I3 NR2C1 NR2C2 NR2E1 NR2E3 NR2F1 NR2F2 NR2F6 NR3C1 NR3C2 NR4A1 NR4A2 NR4A3 NR5A1 NR5A2 NR6A1 NRF1 NRG1 NRIP1 NRIP3 NRL NSD1 NSD2 NSD3 NSMCE1 NUFIP1 NUMA1 NUP153 NUP98 ODAD3 ODF2L OFD1 OGA OLIG1 OLIG2 OLIG3 ONECUT1 ONECUT2 ONECUT3 OSR1 OSR2 OTP OTX1 OTX2 OVOL1 OVOL2 PABPN1 PADI4 PAK2 PARG PARP1 PARP12 PARP4 PATZ1 PAWR PAX1 PAX2 PAX3 PAX4 PAX5 PAX6 PAX7 PAX8 PAX9 PAXIP1 PBRM1 PBX1 PBX2 PBX3 PBX4 PCBD1 PCBP1 PCBP2 PCBP3 PCBP4 PCGF1 PCGF2 PCGF3 PCGF5 PCGF6 PCNA PCNT PDCD7 PDX1 PER1 PER2 PER3 PGR PGS1 PHB2 PHC1 PHC2 PHC3 PHF1 PHF10 PHF11 PHF12 PHF13 PHF14 PHF19 PHF2 PHF20 PHF20L1 PHF21A PHF21B PHF23 PHF3 PHF5A PHF6 PHF7 PHF8 PHLDB1 PHLDB3 PHOX2A PHOX2B PHRF1 PHTF1 PIAS1 PIAS2 PIAS3 PIAS4 PIBF1 PIF1 PIN1 PINX1 PITX1 PITX2 PITX3 PKN1 PKNOX1 PKNOX2 PLA2G4B PLAG1 PLAGL1 PLAGL2 PLEKHA5 PLEKHA7 PML POC5 POLE3 POLQ POLR2A POLR2B POLR2J POLR2K POU1F1 POU2AF1 POU2F1 POU2F2 POU2F3 POU3F1 POU3F2 POU3F3 POU3F4 POU4F1 POU4F2 POU4F3 POU5F1 POU6F1 POU6F2 PPARA PPARD PPARG PPARGC1B PPM1D PPP1CC PPP1R13B PPP1R9A PPP2CA PPP2CB PPP3R1 PPP4C PPP5C PQBP1 PRDM1 PRDM10 PRDM12 PRDM13 PRDM14 PRDM15 PRDM16 PRDM2 PRDM4 PRDM5 PRDM6 PRDM7 PRDM8 PRDM9 PREB PRKCB PRKCD PRKDC PRMT1 PRMT2 PRMT3 PRMT5 PRMT6 PRMT7 PRMT8 PROP1 PROX1 PROX2 PRRX1 PRRX2 PSMC5 PTBP1 PTCH1 PTF1A PTPN23 PURA PURB PYGO1 PYGO2 RAB11FIP3 RABGAP1L RABGEF1 RAC3 RAD18 RAD50 RAD51D RAD54B RAD54L RAD54L2 RAG1 RAG2 RAI1 RARA RARB RARG RAX RAX2 RB1 RBAK RBBP4 RBBP5 RBBP7 RBL1 RBL2 RBPJ RBPJL RBX1 RCBTB1 RCOR1 RCOR2 RCOR3 RECQL RECQL4 RECQL5 REL RELA RELB RERE REST RFC1 RFC2 RFX1 RFX2 RFX3 RFX4 RFX5 RFX7 RFXANK RFXAP RHOXF1 RHOXF2 RIF1 RIGI RILPL1 RING1 RIOX1 RIPK4 RLF RNF14 RNF168 RNF2 RNF20 RNF25 RNF4 RNF40 RNF6 RNF8 RO60 ROCK1 ROCK2 RORA RORB RORC RPL7 RPL7A RPS6KA4 RPS6KA5 RPTOR RREB1 RRN3 RSF1 RTEL1 RTF1 RUNX1 RUNX1T1 RUNX2 RUNX3 RUVBL1 RUVBL2 RXRA RXRB RXRG RYBP SAFB SAFB2 SALL1 SALL2 SALL3 SALL4 SAP18 SATB1 SATB2 SBF1 SBNO1 SCMH1 SCML2 SCRT1 SCRT2 SCX SEBOX SERTAD1 SERTAD2 SET SETD1A SETD1B SETD2 SETD3 SETD5 SETD7 SETDB1 SETDB2 SETMAR SETX SF3B1 SHH SHOX SHOX2 SHPRH SHROOM4 SIM1 SIM2 SIN3A SIN3B SIPA1 SIRT1 SIRT2 SIRT3 SIRT4 SIRT5 SIRT6 SIRT7 SIX1 SIX2 SIX3 SIX4 SIX5 SIX6 SKI SKIC2 SKIL SKOR1 SMAD1 SMAD2 SMAD3 SMAD4 SMAD5 SMAD7 SMAD9 SMARCA1 SMARCA2 SMARCA4 SMARCA5 SMARCAD1 SMARCAL1 SMARCB1 SMARCC1 SMARCC2 SMARCD1 SMARCD2 SMARCD3 SMARCE1 SMC1A SMC1B SMC2 SMC3 SMC4 SMC5 SMC6 SMCHD1 SMG6 SMYD1 SMYD2 SMYD3 SMYD4 SMYD5 SNAI1 SNAI2 SNAI3 SNAPC4 SNRNP200 SNRNP70 SNRPA SNRPB SNRPB2 SNRPC SNRPD1 SNRPD2 SNRPD3 SNRPE SNRPF SNRPG SNRPN SNURF SNW1 SNX29 SOHLH1 SON SOX1 SOX10 SOX11 SOX12 SOX13 SOX14 SOX15 SOX17 SOX18 SOX2 SOX21 SOX3 SOX30 SOX4 SOX5 SOX6 SOX7 SOX8 SOX9 SP1 SP100 SP110 SP140 SP2 SP3 SP4 SP5 SP6 SP7 SP8 SPAST SPDEF SPECC1 SPEM1 SPEN SPI1 SPIB SPIC SPOP SPZ1 SRA1 SREBF1 SREBF2 SRF SRY SSRP1 ST18 STAT1 STAT2 STAT3 STAT4 STAT5A STAT5B STAT6 STK10 STK4 STRN SUB1 SUDS3 SUPT16H SUPT4H1 SUPT5H SUPT6H SUPT7L SUPV3L1 SUV39H1 SUV39H2 SUZ12 SVEP1 SYCE1 SYNE1 SYNE2 TADA2A TADA2B TADA3 TAF1 TAF10 TAF11 TAF12 TAF1A TAF1B TAF1C TAF2 TAF3 TAF4B TAF6 TAF6L TAF7 TAF7L TAF8 TAF9 TAL1 TAL2 TAOK1 TARBP2 TARDBP TBL1X TBL1XR1 TBPL1 TBR1 TBX1 TBX10 TBX15 TBX18 TBX19 TBX2 TBX20 TBX21 TBX22 TBX3 TBX4 TBX5 TBX6 TBXT TCEA2 TCEA3 TCERG1 TCF12 TCF15 TCF19 TCF20 TCF21 TCF23 TCF25 TCF3 TCF4 TCF7 TCF7L1 TCF7L2 TCFL5 TCP1 TDG TDRD3 TDRD9 TEAD1 TEAD2 TEAD3 TEAD4 TEF TEP1 TERB1 TERF1 TERF2 TERF2IP TERT TES TET1 TET2 TFAM TFAP2A TFAP2B TFAP2C TFAP2D TFAP2E TFAP4 TFCP2 TFCP2L1 TFDP1 TFDP2 TFDP3 TFE3 TFEB TFEC TFPT TGFB1 TGFB1I1 TGIF1 TGIF2LX TGIF2LY TGS1 THRA THRAP3 THRB TINF2 TLE1 TLE2 TLE3 TLE4 TLE5 TLE6 TLK1 TLK2 TLX1 TLX2 TLX3 TMEM38B TMF1 TNIP2 TNIP3 TNKS TNKS2 TOE1 TOPORS TOX TOX4 TP53 TP63 TP73 TPR TPRX1 TRAF4 TRAF5 TRAF7 TRDMT1 TRERF1 TRIB3 TRIM24 TRIM25 TRIM27 TRIM28 TRIM33 TRIM66 TRIP11 TRMT11 TRPS1 TRRAP TSC2 TSC22D1 TSC22D2 TSC22D3 TSC22D4 TSHZ1 TSHZ2 TSHZ3 TSN TSPYL2 TSPYL4 TTF1 TTF2 TUB TUT4 TWIST1 TWIST2 TXK U2AF2 UACA UBE2A UBE2B UBP1 UBR2 UBTF UHMK1 UHRF1 UHRF2 UNCX UPF1 USF1 USF2 USP16 USP22 USP3 UTF1 UTP3 UTY VAV1 VAX1 VAX2 VDR VENTX VEZF1 VGLL2 VPS72 VSX1 VSX2 WDR11 WDR5 WIZ WNT1 WRN WRNIP1 WT1 WWOX WWTR1 XBP1 XRCC5 XRCC6 YBX1 YBX3 YEATS4 YLPM1 YTHDC2 YY1 YY2 ZBED1 ZBED4 ZBTB1 ZBTB10 ZBTB11 ZBTB12 ZBTB14 ZBTB16 ZBTB17 ZBTB18 ZBTB2 ZBTB20 ZBTB21 ZBTB22 ZBTB24 ZBTB25 ZBTB26 ZBTB3 ZBTB32 ZBTB33 ZBTB34 ZBTB35 ZBTB37 ZBTB38 ZBTB39 ZBTB4 ZBTB40 ZBTB41 ZBTB43 ZBTB44 ZBTB45 ZBTB46 ZBTB47 ZBTB48 ZBTB49 ZBTB5 ZBTB6 ZBTB7A ZBTB7B ZBTB7C ZBTB9 ZC3H8 ZCCHC4 ZEB1 ZEB2 ZFAND5 ZFAT ZFHX2 ZFHX3 ZFHX4 ZFP1 ZFP14 ZFP2 ZFP28 ZFP3 ZFP30 ZFP36 ZFP36L1 ZFP36L2 ZFP37 ZFP41 ZFP42 ZFP57 ZFP62 ZFP64 ZFP69 ZFP69B ZFP82 ZFP90 ZFP91 ZFPM1 ZFPM2 ZFX ZFY ZHX1 ZHX2 ZHX3 ZIC1 ZIC2 ZIC3 ZIC4 ZIC5 ZIK1 ZIM2 ZIM3 ZKSCAN1 ZKSCAN2 ZKSCAN3 ZKSCAN4 ZKSCAN5 ZKSCAN7 ZKSCAN8 ZMAT3 ZMYM2 ZMYND10 ZMYND11 ZMYND8 ZNF10 ZNF100 ZNF101 ZNF106 ZNF107 ZNF112 ZNF114 ZNF117 ZNF12 ZNF121 ZNF124 ZNF132 ZNF133 ZNF134 ZNF135 ZNF136 ZNF138 ZNF14 ZNF140 ZNF141 ZNF142 ZNF143 ZNF146 ZNF148 ZNF154 ZNF155 ZNF157 ZNF16 ZNF160 ZNF165 ZNF169 ZNF17 ZNF174 ZNF175 ZNF177 ZNF18 ZNF180 ZNF181 ZNF182 ZNF184 ZNF189 ZNF19 ZNF195 ZNF197 ZNF2 ZNF20 ZNF200 ZNF202 ZNF205 ZNF207 ZNF208 ZNF211 ZNF212 ZNF213 ZNF214 ZNF215 ZNF217 ZNF219 ZNF22 ZNF221 ZNF222 ZNF223 ZNF224 ZNF225 ZNF226 ZNF227 ZNF229 ZNF23 ZNF230 ZNF232 ZNF233 ZNF234 ZNF235 ZNF236 ZNF239 ZNF24 ZNF248 ZNF25 ZNF250 ZNF251 ZNF253 ZNF254 ZNF256 ZNF257 ZNF26 ZNF260 ZNF263 ZNF264 ZNF266 ZNF267 ZNF268 ZNF273 ZNF274 ZNF275 ZNF276 ZNF277 ZNF28 ZNF280A ZNF280B ZNF280C ZNF280D ZNF281 ZNF282 ZNF283 ZNF284 ZNF285 ZNF286A ZNF287 ZNF292 ZNF296 ZNF3 ZNF30 ZNF300 ZNF302 ZNF304 ZNF311 ZNF317 ZNF318 ZNF319 ZNF32 ZNF320 ZNF322 ZNF324 ZNF326 ZNF329 ZNF331 ZNF333 ZNF334 ZNF335 ZNF337 ZNF33A ZNF33B ZNF34 ZNF341 ZNF343 ZNF345 ZNF347 ZNF35 ZNF350 ZNF354A ZNF354B ZNF354C ZNF358 ZNF365 ZNF366 ZNF37A ZNF382 ZNF383 ZNF384 ZNF385A ZNF385B ZNF385D ZNF394 ZNF395 ZNF396 ZNF398 ZNF404 ZNF407 ZNF408 ZNF41 ZNF410 ZNF414 ZNF415 ZNF416 ZNF417 ZNF418 ZNF419 ZNF420 ZNF423 ZNF425 ZNF426 ZNF43 ZNF430 ZNF431 ZNF432 ZNF433 ZNF436 ZNF438 ZNF439 ZNF44 ZNF440 ZNF441 ZNF442 ZNF443 ZNF444 ZNF445 ZNF446 ZNF449 ZNF45 ZNF451 ZNF454 ZNF460 ZNF461 ZNF462 ZNF467 ZNF468 ZNF470 ZNF471 ZNF473 ZNF474 ZNF479 ZNF48 ZNF480 ZNF483 ZNF484 ZNF485 ZNF486 ZNF488 ZNF490 ZNF491 ZNF493 ZNF496 ZNF497 ZNF500 ZNF501 ZNF502 ZNF503 ZNF507 ZNF510 ZNF511 ZNF512 ZNF513 ZNF514 ZNF516 ZNF517 ZNF518A ZNF519 ZNF521 ZNF524 ZNF526 ZNF527 ZNF529 ZNF530 ZNF532 ZNF536 ZNF540 ZNF541 ZNF543 ZNF544 ZNF546 ZNF547 ZNF548 ZNF549 ZNF550 ZNF551 ZNF552 ZNF554 ZNF555 ZNF556 ZNF557 ZNF558 ZNF559 ZNF560 ZNF561 ZNF562 ZNF563 ZNF564 ZNF565 ZNF566 ZNF567 ZNF568 ZNF569 ZNF57 ZNF570 ZNF571 ZNF572 ZNF573 ZNF574 ZNF575 ZNF576 ZNF577 ZNF579 ZNF580 ZNF581 ZNF582 ZNF583 ZNF584 ZNF585A ZNF585B ZNF586 ZNF587 ZNF589 ZNF592 ZNF593 ZNF595 ZNF596 ZNF597 ZNF599 ZNF600 ZNF605 ZNF606 ZNF607 ZNF608 ZNF609 ZNF610 ZNF611 ZNF613 ZNF615 ZNF616 ZNF618 ZNF619 ZNF620 ZNF621 ZNF622 ZNF623 ZNF624 ZNF625 ZNF626 ZNF627 ZNF628 ZNF629 ZNF639 ZNF641 ZNF644 ZNF646 ZNF648 ZNF649 ZNF652 ZNF653 ZNF654 ZNF655 ZNF658 ZNF660 ZNF662 ZNF664 ZNF665 ZNF667 ZNF668 ZNF669 ZNF670 ZNF671 ZNF672 ZNF675 ZNF677 ZNF678 ZNF679 ZNF680 ZNF681 ZNF682 ZNF683 ZNF684 ZNF687 ZNF688 ZNF689 ZNF69 ZNF691 ZNF692 ZNF695 ZNF696 ZNF697 ZNF699 ZNF7 ZNF70 ZNF700 ZNF701 ZNF703 ZNF704 ZNF705A ZNF705D ZNF706 ZNF707 ZNF708 ZNF709 ZNF71 ZNF710 ZNF711 ZNF713 ZNF714 ZNF718 ZNF721 ZNF74 ZNF740 ZNF746 ZNF747 ZNF749 ZNF750 ZNF75A ZNF75D ZNF76 ZNF761 ZNF77 ZNF771 ZNF777 ZNF783 ZNF79 ZNF8 ZNF80 ZNF81 ZNF823 ZNF83 ZNF830 ZNF839 ZNF84 ZNF85 ZNF875 ZNF90 ZNF91 ZNF92 ZNF93 ZNF99 ZNFX1 ZRANB3 ZRSR2 ZSCAN1 ZSCAN10 ZSCAN12 ZSCAN16 ZSCAN18 ZSCAN2 ZSCAN20 ZSCAN21 ZSCAN22 ZSCAN23 ZSCAN25 ZSCAN26 ZSCAN29 ZSCAN31 ZSCAN32 ZSCAN4 ZSCAN5A ZSCAN9 ZXDA ZXDB ZXDC ZZZ3
Column: 12859_2016_1274_MOESM2_ESM.xlsx-Protein_Classification_Results-factor

Genes (763): ADNP ADNP2 AEBP2 AFF1 AFF4 AGO1 AHCTF1 AHR AICDA ALX4 AR ARID3A ARNT ARNT2 ASCL1 ASCL2 ASH1L ASH2L ATF1 ATF2 ATF3 ATF4 ATF5 ATF6 ATF7 ATF7IP ATOH1 ATRX AURKB BACC1 BACH1 BACH2 BARHL1 BARX1 BARX2 BATF BATF3 BBX BCAT1 BCL11A BCL3 BCL6 BCLAF1 BCOR BDP1 BHLHE40 BHLHE41 BMAL1 BMAL2 BMI1 BRCA1 BRD1 BRD2 BRD3 BRD4 BRD7 BRF1 BRF2 BTF3 CAMTA2 CARM1 CASP8AP2 CASZ1 CBFA2T3 CBFB CBX1 CBX2 CBX3 CBX4 CBX5 CBX7 CBX8 CCNT2 CDC5L CDK8 CDK9 CDX2 CEBPA CEBPB CEBPD CEBPE CEBPG CEBPZ CENPA CHD1 CHD2 CHD3 CHD4 CHD5 CHD7 CIC CLOCK CREB1 CREB3 CREB3L1 CREB3L2 CREB3L4 CREBBP CREBL2 CREM CRX CSNK2A1 CTBP1 CTBP2 CTCF CTCFL CTNNB1 CTR9 CUX1 CUX2 CXXC1 DBP DCP1A DDIT3 DDX5 DICER1 DLX1 DLX2 DLX4 DLX6 DMC1 DMRT1 DMRT2 DNAJC2 DNMT3L DPY30 DR1 DRAP1 DUX4 E2F1 E2F2 E2F3 E2F4 E2F6 E2F7 E2F8 EBF1 EBNA1BP2 EED EGR1 EGR2 EHF EHMT2 ELF1 ELF2 ELF3 ELF4 ELF5 ELK1 ELK4 ELL ELL2 ELL3 EMX1 EOMES EP300 EPAS1 EPOP ERCC6 ERF ERG ERMAP ESR1 ESRRA ESRRB ETS1 ETS2 ETV1 ETV4 ETV5 ETV6 ETV7 EVX1 EZH1 EZH2 FANCD2 FERD3L FEV FEZF2 FLI1 FOS FOSL1 FOSL2 FOXA1 FOXA2 FOXC1 FOXD2 FOXF1 FOXF2 FOXG1 FOXH1 FOXJ2 FOXK1 FOXK2 FOXM1 FOXO1 FOXO3 FOXO4 FOXP1 FOXP2 FOXP3 FOXQ1 GABPA GATA1 GATA2 GATA3 GATA4 GATA6 GATAD1 GCG GFI1 GFI1B GLI1 GLI2 GLI3 GLIS1 GLIS2 GLIS3 GLYR1 GMEB1 GMEB2 GPS2 GRHL1 GRHL2 GRHL3 GRIP1 GTF2B GTF2F1 GTF3C1 GTF3C2 GZF1 H1-0 H1-10 H1-2 H1-3 H1-4 H2AX H2AZ1 H2BC21 H3-3B H3C14 HAND1 HBP1 HCFC1 HDAC1 HDAC2 HDAC3 HDAC6 HDAC8 HELLS HES1 HES2 HES4 HES5 HES7 HESX1 HEXIM1 HEY1 HEYL HHEX HIC2 HIF1A HINFP HIRA HIVEP1 HIVEP3 HMGA1 HMGN1 HMGN3 HNF1A HNF1B HNF4A HNF4G HNRNPL HOXA1 HOXA10 HOXA13 HOXA2 HOXA4 HOXA5 HOXA6 HOXA7 HOXA9 HOXB1 HOXB13 HOXB2 HOXB4 HOXB5 HOXB7 HOXB8 HOXC11 HOXC13 HOXC6 HOXC8 HOXC9 HOXD1 HOXD11 HOXD13 HOXD4 HOXD9 HSF1 HSF2 HSF4 ICE1 ICE2 ID1 ID2 ID3 ID4 IGF1R IKZF1 IKZF3 IKZF5 ING1 ING2 ING5 INO80 IRF1 IRF2 IRF3 IRF4 IRF5 IRF8 IRF9 IRX2 IRX3 IRX5 ISL1 ISL2 JARID2 JAZF1 JDP2 JMJD6 JUN JUNB JUND KAT2B KAT5 KAT7 KAT8 KCMF1 KDM1A KDM2A KDM2B KDM4A KDM4B KDM4C KDM4D KDM5A KDM5B KDM5C KDM6A KDM6B KLF1 KLF10 KLF11 KLF13 KLF15 KLF3 KLF4 KLF5 KLF6 KMT2A KMT2B KMT2C L3MBTL2 LBR LCOR LDB1 LEF1 LHX2 LHX3 LHX4 LHX5 LHX6 LIN9 LMNA LMNB1 LMO1 LMO2 LMX1B LRWD1 LUZP1 LYL1 MAF MAFA MAFB MAFF MAFG MAFK MAPK8 MAX MAZ MBD1 MBD2 MBD3 MBD4 MECOM MECP2 MED1 MED12 MEF2A MEF2C MEF2D MEIS1 MEIS2 MEIS3 MEN1 MITF MIXL1 MLLT3 MNT MSC MSX1 MSX2 MTA3 MTF1 MTF2 MTOR MXD1 MXD3 MXI1 MYB MYBL1 MYBL2 MYC MYCN MYF5 MYF6 MYH11 MYOD1 MYOG MZF1 NANOG NCOA1 NCOA3 NCOR1 NCOR2 NELFA NELFB NELFE NEUROD1 NEUROD2 NEUROG3 NFAT5 NFATC1 NFATC3 NFATC4 NFE2 NFE2L1 NFE2L2 NFE2L3 NFIB NFIC NFIL3 NFKB1 NFKB2 NFKBIA NFYA NFYB NFYC NHLH1 NIPBL NKX2-1 NKX2-2 NKX2-3 NKX2-5 NKX2-8 NKX6-1 NME2 NOTCH1 NPAT NR1D1 NR1D2 NR1H2 NR1H3 NR2C2 NR2E3 NR2F1 NR2F2 NR2F6 NR3C1 NR3C2 NR4A1 NR4A2 NR5A2 NR6A1 NRF1 NSD2 NUP98 OGT OLIG2 ORC1 OTX1 OTX2 OVOL2 PALB2 PATZ1 PAX2 PAX3 PAX5 PAX6 PAX7 PAXIP1 PBX1 PBX2 PBX3 PCF11 PCGF1 PCGF2 PCGF5 PCGF6 PDX1 PHF19 PHF20 PHF8 PHOX2A PIAS4 PITX1 PLAG1 PML POLR2A POLR2B POLR2M POLR3A POLR3D POLR3G POU2F1 POU3F2 POU5F1 PPARA PPARG PPARGC1A PRAME PRDM1 PRDM14 PRDM4 PRKDC PSMB1 PTF1A RAC3 RAD21 RAD51 RAG2 RAP1A RARA RARG RAX2 RB1 RBBP5 RBCK1 RBL1 RBL2 RBPJ RBPJL RCOR1 REL RELA RELB REPIN1 REST RFX1 RFX2 RFX5 RFX7 RLF RNF2 RORA RORC RUNX1 RUNX1T1 RUNX2 RUNX3 RXRA RXRG RYBP SALL4 SAP30 SATB1 SETDB1 SFMBT1 SGF29 SIN3A SIN3B SIRT1 SIRT3 SIRT6 SIX2 SIX5 SKI SLC22A2 SMAD1 SMAD2 SMAD3 SMAD4 SMAD5 SMARCA4 SMARCA5 SMARCB1 SMARCC1 SMARCC2 SMC1A SMC3 SMC4 SMC5 SNAI1 SNAPC1 SNAPC2 SNAPC4 SNAPC5 SND1 SOX11 SOX17 SOX2 SOX3 SOX4 SOX6 SOX9 SP1 SP2 SP3 SP4 SPDEF SPI1 SPIB SPNS1 SRC SRCAP SREBF1 SREBF2 SRF SRSF1 SRSF2 SS18 STAG1 STAG2 STAT1 STAT2 STAT3 STAT4 STAT5A STAT5B STAT6 SUMO1 SUMO2 SUPT20H SUPT5H SUPT6H SUV39H1 SUV39H2 SUZ12 TAF1 TAF3 TAF7 TAF7L TAL1 TBL1X TBL1XR1 TBP TBX20 TBX21 TBX3 TBX5 TBXT TCF12 TCF4 TCF7 TCF7L1 TCF7L2 TCFL5 TDRD3 TEAD1 TEAD2 TEAD4 TERF1 TERF2 TET1 TET2 TET3 TFAM TFAP2A TFAP2C TFCP2 TFDP1 TFDP2 TFE3 TFEB TGIF1 THAP1 THAP11 THAP4 TLX1 TOE1 TOX4 TP53 TP63 TP73 TRIM24 TRIM28 TRPS1 TRRAP TSHZ1 TTF1 TTF2 UBE2I UBP1 UBTF USF1 USF2 UTF1 VDR VEZF1 WDR5 WRNIP1 XBP1 XRCC4 XRN2 YAP1 YBX1 YBX3 YY1 ZBED4 ZBTB10 ZBTB17 ZBTB2 ZBTB33 ZBTB4 ZBTB7A ZBTB7B ZC3H11A ZC3H8 ZEB1 ZFAT ZFHX3 ZFP57 ZFPM1 ZFX ZKSCAN1 ZMIZ1 ZNF12 ZNF143 ZNF217 ZNF236 ZNF250 ZNF263 ZNF266 ZNF274 ZNF281 ZNF3 ZNF335 ZNF384 ZNF395 ZNF407 ZNF486 ZNF581 ZNF639 ZNF706 ZNF711 ZNF750 ZNF76 ZNF83 ZNF84 ZZZ3
Column: 12859_2016_1274_MOESM2_ESM.xlsx-BWA_Datasets_QC_Database-FactorType

Paper: PMC5048594
